Paper: PMC8419921
Gene lists read by software from the paper's tables and supplementary files (Rummagene). Names were converted to human gene symbols, whatever the organism studied; row order is not kept.

Column: 12935_2021_Article_2170.nxml--Gene_markers
Caption: including CD8 + T cells, T cells (general), B cells, monocytes, TAMs, M1 and M**2**  Correlation analysis between MARCH3 and related genes and markers of immune cells in HCC by GEPIA analysisP-valueCD8ACD8BCD3DCD3ECD2CD19CD79ACD86CSF1RCCL2CD68IL10NOS2IRF5PTGS2CD163VSIG4MS4A4ACEACAM8ITGAMCCR7KIR2DL1KIR2DL3KIR2DL4KIR3DL1KIR3DL2KIR3DL3KIR2DS4HLA-DPB1HLA-DQB1HLA-DRAHLA-DPA1BDCA-1(CD1C)BDCA-4(NRP1)CD11c (ITGAX)T-bet (TBX21)STAT4STAT1IFN-γ (IFNG)TNF-α (TNF)GATA3STAT6STAT5AIL13BCL6IL21STAT3IL17AFOXP3CCR8STAT5BTGFβ (TGFB1)PD-1 (PDCD1)CTLA4LAG3TIM-3 (HAVCR2)GZMB
Genes (48): BCL6, CCL2, CCR7, CCR8, CD163, CD19, CD2, CD3D, CD3E, CD68, CD79A, CD86, CD8A, CD8B, CEACAM8, CSF1R, CTLA4, FOXP3, GATA3, GZMB, HLA-DPA1, HLA-DPB1, HLA-DQB1, HLA-DRA, IL10, IL13, IL17A, IL21, IRF5, ITGAM, KIR2DL1, KIR2DL3, KIR2DL4, KIR2DS4, KIR3DL1, KIR3DL2, KIR3DL3, LAG3, MS4A4A, NOS2, PTGS2, STAT1, STAT3, STAT4, STAT5A, STAT5B, STAT6, VSIG4
